Paper: PMC3224738
Source: Rummagene, which extracts columns of genes from supplementary tables. Genes are given as human symbols even where the study used another organism, and not in the table's order.

Column: 1476-4598-9-163-S4.XLS-Sheet1-Gene_Detected
Caption: reported region of methylation and purchased from Sigma-Proligo (St Louis, MO, USA)(see Additional file **4**)  Additional file 4Table S4: MS-MLPA probe sequences  Click here for file
Genes (17): APC, ATM, BAGE3, BCL2, BRCA1, CALCA, CDH1, CDKN2A, DACT1, DAPK1, DCK, ESR1, HIC1, LRP6, MLH1, PLS3, VHL
